Source: Rummagene, which extracts columns of genes from supplementary tables. Genes are given as human symbols even where the study used another organism, and not in the table's order.

Genes (509): MMP19 ANK2 LANCL2 GBP6 COL17A1 FAM167A FHDC1 LAMC1 DUSP5 MUC16 SORBS1 BHLHE40 FLG LY6E SPAG9 PTHLH EPB41L4B NEO1 NEDD4 PSMB9 JUP ANXA3 GPAT3 LOC389831 DHX58 VSIR CTSS SDK1 HLA-B RNF39 PPP1R15A KRT5 CACNG4 UTRN INSYN2B LGMN UBL4A NCF2 OLR1 KRT31 ATG16L2 SOCS2 FUT8 CNN3 AAK1 COL6A2 SYT7 VNN1 SNPH SLC29A3 ITM2C TRANK1 JUNB ILDR1 HCAR2 OR10H1 CSGALNACT1 EFNB1 TRAF1 ADD2 FN1 ZP4 BTN3A3 SPNS2 RPS6KA2 LRP1 TSPAN33 CALCOCO1 RTKN2 SQSTM1 PLEKHJ1 MYOF ARHGAP31 DSE MRPS24 C6orf15 BIVM ACVRL1 FAM20C MEOX1 NTF3 TIAM1 SKP2 FOXE1 MYH14 ABCC3 PTGER4 RARRES1 TRIM22 TNS1 ZMYND15 COL9A2 GSTM4 IL1R2 IFIT1 WFDC2 DENND2B OXCT1 BIRC6 LIMCH1 ZFHX3 CPEB2 EID1 EEPD1 STAC GPR78 MED12L AHNAK2 CNN2 SERPINA5 STAT5A DMBX1 EDN1 MESP1 LAMP3 DCPS GADD45A EPHA10 OASL RAI14 SRCIN1 CPEB4 TMEM156 TLR5 TMEM50B MYLK ACAT2 ZNF165 CLEC2B BCAT1 PSMB8 CCL5 IL1RAP UBAC1 SPOCK1 GPRC5B CCDC69 HLA-F ROR2 ZNF114 SCAMP5 GBP4 EFNB2 TENM1 BHLHE41 CREBRF OVOL1 IL4I1 CYCS DDIT4 IFI44 THEM6 FERMT2 CDON ACO1 IL17RE B3GALT5 EEIG2 IFI44L DST STAT1 IRAK1 IDI1 MTUS1 PARP14 KLF2 CCRL2 C11orf68 SYNJ2 TANC2 CCL2 ZNF365 FOXL1 CXADR CNKSR3 LRG1 PIGR ADRB2 PALLD GABARAPL1 HLA-DRB1 LCP1 ZNF32 UBE2L6 BTN3A2 PDCD4 DAP KLF13 EGFR BIRC2 INHBA DIO2 BTG1 KDM7A SCARA3 GM2A PDZD2 YPEL5 SLC25A27 TSEN15 IFIT2 VAT1 BIRC3 KCP NLRC5 TFAP2C MAML3 DPYSL2 HTR7 CD55 CPSF4 DEPP1 DUSP1 OAS1 B2M LYPD6B BASP1 ZFP36L1 OR7C1 TLE3 NOG VEGFA EEF1AKMT4 ESAM NID1 GAB2 CATSPER1 ABAT SIRT7 ACOX1 TNFRSF9 ENDOD1 IL1RN HERC4 TSPAN13 PRR16 KLF5 PEAR1 NEURL3 FOSL2 IFIH1 ZNFX1 PTGES MYO5B CLIC2 IRS1 C4BPB TNC SCML2 RAB11FIP5 PRKCG TMEM52B IFITM2 TTYH2 TXNIP BMP6 ID3 ABLIM2 RSU1 EPAS1 ARL14 ANOS1 MUC4 MUC20 PLCG2 ADGRD1 TRIM31 TRIM2 BATF2 MMP9 EBI3 AMOTL1 PJA1 PLEKHA4 CTNNBIP1 ALS2CL EPG5 HMGCL CD33 GRN NIBAN1 CHST15 TNFAIP3 RASGRP3 FTH1 DENND2C CARD10 CCN3 TNFRSF14 NDRG1 CD74 HLA-DRA NBEA SAMD9L NANOS1 IGFL1 MICAL2 ARL8A SLFN5 IFI16 SP100 HMOX1 SLAMF7 MAP1LC3B GBP3 INSIG1 COL6A1 LARGE1 BARX2 JAZF1 SLC6A11 FMO4 SASH1 HLA-C LGALS9 C1orf21 NAB2 CLMN CLMP IRF7 LDAF1 LFNG KLHL5 VDR CORO2B FOXO1 ACTMAP BTN2A2 SLC52A3 EPB41L2 IVL GSN TGFB2 SEC14L4 ARHGAP45 DUSP4 ADORA1 MCOLN2 PRDM8 DONSON WNT9A PDCD5 EFNA1 ALOX5AP PMEPA1 DISP2 NRGN THBS1 TOX2 KDM3A SEMA3D ACOX2 PTPRS RGS7 RETREG1 MAGEC2 CALB1 NBR1 ANKRD1 CAMK2D NABP1 SLFN11 KRT19 ALDH1L2 CCL22 COL5A1 DHTKD1 DKK1 CPE TSKU SERTAD4 STAT3 PLCXD2 HLA-DMA TRIO PSD3 FMNL2 ERC1 TRIB3 CEACAM1 LDLRAD3 BICDL1 FLNA FSTL3 LIPA PIGV ACTB ADAMTSL4 PLA2G4C GALNS RAB3B ISG20 YPEL3 FOS L1CAM MVP B4GALT4 AGAP2 HLA-DRB5 NLRP3 ISG15 WLS ELF3 SATB1 SOX4 PARD3B KREMEN1 RNF213 HMCN1 NEGR1 SUSD4 PRDM9 FOXQ1 FOXB1 ABI3BP HERC5 KCNS3 COL27A1 ADM BCL6 S1PR1 CDH5 NFKB2 ZYX ARTN EGR1 LRRC61 MCTP1 ADAM19 LGR4 BAIAP2L2 ANKRD33B TRPV3 DAB2IP C1orf116 AKR1B1 OAS2 ROBO1 RAPGEF3 RSAD2 RASGRF1 CHST4 SYNE1 GATA6 STEAP2 UPK2 TSC22D1 IGFBP6 CPNE7 LAMB3 NAV2 IL32 ATP2C2 KLF6 CXCL16 SLC41A2 IFI6 TINCR CALB2 TPBG SP110 PARP9 HLA-DPB1 ZNF292 CCNQ HLA-DPA1 SLC4A11 LAMC2 CHAF1B ACVR1C ZNF697 NR4A2 CPS1 CORO6 RNF144B HELZ2 HLA-E CHML RUNX2 APOL1 PPP1R14B SLC23A2 DUSP10 NT5DC2 CAPN5 JCAD GBP5 GPRC5A KCNAB2 GOLGA7B TENT5A ENAH UST ID1 MYO1B XDH IFI35 DSC3 TIPARP RELB GPR160 SERTAD2 AGTPBP1 MEX3D CSF1 RHOBTB3 FSTL1 CD59 STING1
Column: 41523_2021_372_MOESM3_ESM.xlsx-20181002_Results_with_gene_name-Unnamed_0
Caption: genome-wide RNA sequencing (RNA-seq) (Fig. 2a, Supplementary Fig. 2a and b and Supplementary Data **1**)  Supplementary Data 1

Genes (508): TOX2 TSPAN13 CHST15 SEMA3D TANC2 MEX3D PMEPA1 AHNAK2 THEM6 YPEL5 FERMT2 PIGR FHDC1 LAMC2 MYLK GOLGA7B KRT31 CSF1 S1PR1 PDCD4 ELF3 ZNF32 EFNB2 C1orf21 OXCT1 ZNFX1 CPE SCAMP5 ADD2 TIAM1 CCDC69 C1orf116 ILDR1 IFI16 RAPGEF3 INSYN2B CDON MRPS24 HLA-E OASL GM2A RTKN2 MEOX1 MCTP1 IL1R2 SCARA3 RPS6KA2 FOXB1 AGTPBP1 SLC23A2 ENAH ALS2CL LGR4 MICAL2 CCL2 STING1 PLCXD2 DIO2 NLRC5 LDLRAD3 ZP4 DENND2C CCNQ AAK1 ACAT2 CEACAM1 OLR1 ZFHX3 BCAT1 SEC14L4 IL32 JUP RAI14 CLMP DEPP1 PLEKHJ1 SASH1 DHX58 FOXL1 CORO6 ANKRD1 TINCR GSN SOCS2 RELB HLA-DRB1 FOSL2 DISP2 IFI35 B2M SPOCK1 TSEN15 FUT8 IL4I1 PSMB8 OAS1 ADRB2 NABP1 SYT7 RAB3B HLA-B LIMCH1 ZNF292 OR10H1 COL27A1 C4BPB CCRL2 LGMN FSTL3 SORBS1 EPB41L4B CD74 UBE2L6 DUSP1 ZNF114 EPHA10 EGR1 COL6A2 MUC20 KREMEN1 TRIM22 DONSON MYO5B BIVM PPP1R15A YPEL3 SLC4A11 PLEKHA4 ZFP36L1 TNFRSF9 NEURL3 BCL6 ACOX1 UPK2 BATF2 PPP1R14B PLA2G4C AKR1B1 SKP2 PRKCG PARP14 MCOLN2 TRAF1 KLHL5 BMP6 ROR2 LYPD6B CD33 EDN1 EEPD1 IGFL1 HERC5 EBI3 KCNAB2 TSPAN33 RSAD2 LGALS9 TNC LANCL2 BTN3A3 FLG LDAF1 OVOL1 ALOX5AP VDR TIPARP IVL SATB1 KLF13 SERTAD4 CLMN THBS1 SUSD4 ERC1 SERTAD2 C6orf15 TFAP2C ROBO1 SLAMF7 SPNS2 ADGRD1 STEAP2 B4GALT4 IFI6 KCNS3 NR4A2 ACVR1C TGFB2 ISG15 EPG5 PTPRS GBP4 SOD2 TTYH2 TNFRSF14 COL9A2 MED12L IRS1 TNS1 TXNIP STAC CALCOCO1 TNFAIP3 GRN TPBG DAP TRIM2 CXADR TENT5A PRR16 TRIM31 CHML CTNNBIP1 PSD3 DDIT4 EFNA1 EID1 ARL14 ZMYND15 SIRT7 ZNF165 CAPN5 FOXO1 MUC16 JUNB DHTKD1 NLRP3 NEO1 ATP2C2 HERC4 ZNF365 SLC52A3 FMO4 INSIG1 FSTL1 CORO2B RHOBTB3 TRIO MAML3 STAT5A DKK1 CLIC2 PDCD5 IGFBP6 IFI44L PEAR1 ID1 RASGRP3 WFDC2 IDI1 NDRG1 SLC25A27 ZYX RGS7 XDH CACNG4 HLA-DMA DUSP10 BIRC3 ALDH1L2 KDM3A NEGR1 PRDM9 GAB2 RNF213 MUC4 PARP9 TSKU SAMD9L IFIT1 RNF144B EGFR RARRES1 ZNF697 COL17A1 NEDD4 WNT9A TENM1 NTF3 RASGRF1 BHLHE40 SLFN5 GPRC5A HLA-DRB5 FAM20C CREBRF SLC29A3 ACO1 CHAF1B BARX2 TLR5 ARHGAP31 EEF1AKMT4 ARTN CHST4 ABI3BP PTGES VAT1 SPAG9 ISG20 KRT19 COL5A1 TRIB3 FTH1 SDK1 MMP19 FOXE1 ADAM19 EEIG2 ATG16L2 IFITM2 PTHLH APOL1 HTR7 FOS GABARAPL1 UBAC1 TRPV3 KLF6 LIPA JAZF1 CARD10 SP100 CALB2 CNN3 NBR1 TRANK1 C11orf68 GALNS CCL22 RAB11FIP5 STAT3 LRRC61 PDZD2 PRDM8 ABLIM2 LRG1 LRP1 NRGN NAB2 FOXQ1 ANOS1 PALLD LAMP3 KRT5 JCAD OAS2 SRCIN1 FAM167A MAGEC2 HCAR2 CAMK2D IL1RAP TLE3 SQSTM1 CNN2 VNN1 GPR160 SNPH CNKSR3 SYNJ2 ACVRL1 ESAM SERPINA5 MYOF CD59 IFI44 PJA1 DUSP4 ACOX2 ID3 MAP1LC3B LARGE1 ARHGAP45 DPYSL2 SYNE1 NT5DC2 BAIAP2L2 HLA-C VSIR DSC3 GPRC5B ABCC3 LFNG ANXA3 DCPS TMEM156 CPEB4 RUNX2 HELZ2 INHBA RNF39 SP110 PTGER4 CPSF4 RSU1 IRF7 SLC6A11 BTN3A2 CLEC2B GBP5 SOX4 CATSPER1 NOG CPNE7 BIRC6 CALB1 SCML2 EFNB1 HLA-DPB1 TMEM52B HLA-F LAMC1 GPAT3 DUSP5 PARD3B CPS1 STAT1 HMCN1 GBP6 ENDOD1 MTUS1 DMBX1 ABAT TMEM50B SLFN11 NBEA NAV2 BTG1 ARL8A CYCS PLCG2 ADM ACTB CDH5 MESP1 SLC41A2 KLF5 B3GALT5 MYH14 PIGV EPB41L2 BASP1 DSE HLA-DRA IL17RE IFIT2 BIRC2 UST CSGALNACT1 HLA-DPA1 CCL5 LY6E GPR78 MYO1B AMOTL1 ACTMAP HMOX1 NFKB2 L1CAM VEGFA FLNA DENND2B IFIH1 NID1 GATA6 UBL4A GBP3 LCP1 RETREG1 ADAMTSL4 GADD45A NANOS1 HMGCL KCP KDM7A CXCL16 MMP9 MVP DST COL6A1 ITM2C BICDL1 IRAK1 PSMB9 CPEB2 LAMB3 ADORA1 AGAP2 IL1RN WLS FMNL2 ANK2 NIBAN1 KLF2 BHLHE41 GSTM4 NCF2 TSC22D1 UTRN FN1 CD55 ANKRD33B DAB2IP BTN2A2 CTSS EPAS1 OR7C1
Column: 41523_2021_372_MOESM3_ESM.xlsx-20181002_Results_with_gene_name-Gene_Name
Caption: genome-wide RNA sequencing (RNA-seq) (Fig. 2a, Supplementary Fig. 2a and b and Supplementary Data **1**)  Supplementary Data 1

Paper: PMC8766495
